Paper: PMC12532687 (part 2 of 4)
Source: Rummagene, which extracts columns of genes from supplementary tables. Genes are given as human symbols even where the study used another organism, and not in the table's order.

Column: 41591_2025_3887_MOESM2_ESM.xlsx-Supplementary_Data_11-feature
Genes (567): ABCB6, ABLIM1, ABR, ADAP1, ADCY4, ADGRA2, ADRB2, AGER, AHDC1, AHRR, AIF1, AK2, AKAP7, AKIRIN1, AKIRIN2, AKR1B1, ALAS1, AMPD2, ANKEF1, ANKH, ANKRD28, ANO8, ANP32A, ANXA1, ANXA2, ANXA3, ANXA4, ANXA7, AP1G2, APBB1IP, APEX1, APOBEC4, APP, ARG1, ARHGAP15, ARHGAP24, ARHGEF10, ARHGEF19, ARHGEF5, ARID5B, ARL4A, ARL6IP5, ARPC4, ARRDC4, ASAP1, ASRGL1, ASTE1, ATG16L1, ATN1, AZIN1, B4GALT3, B4GALT5, B9D2, BAG4, BCKDHA, BCL2L15, BCL3, BID, BLM, BMAL1, BMF, BMP7, BNIP3L, BTN2A2, C12orf56, C16orf54, C5AR2, C5orf34, CABLES2, CALR, CAMKK1, CAPG, CASP1, CASP12, CASP8, CASZ1, CBX2, CCDC50, CCDC6, CCDC71L, CCDC85B, CCN2, CCND3, CCP110, CCR1, CCSER1, CD244, CD302, CDK5RAP2, CDK6, CEBPD, CEP164, CEP78, CFAP20, CGAS, CHUK, CLC, CLEC7A, CLHC1, CLIC4, CLPB, CLYBL, CNKSR3, COX18, COX19, CPPED1, CRTC2, CRY2, CSAD, CSGALNACT2, CSMD3, CSPP1, CST7, CTCF, CTDP1, CTNND2, CUX1, CWC25, CYSTM1, CYTH4, DAB2, DAPK1, DAPK2, DCAF13, DCHS1, DHX58, DIPK2A, DLD, DMXL2, DNAAF2, DNAJB14, DPF3, DPYSL2, DROSHA, DUSP5, DUSP6, E2F6, EAF1, EBNA1BP2, EDF1, EDNRA, EGLN1, EIF2AK2, EIF4E2, ELL2, ELMO2, EML6, EPOP, ERC1, ERMN, ESCO1, ETNK1, ETS1, EXOC8, EZH2, FAM110C, FAM131A, FAM181B, FAM241A, FAS, FAT1, FBN1, FBXO33, FBXO38, FEN1, FEZ1, FGD4, FGR, FKBP9, FLI1, FNBP1, FOXK1, FRAT1, FRAT2, FUS, FUT4, GAB2, GABPA, GADD45B, GADL1, GALR1, GAN, GCH1, GCHFR, GCLM, GEMIN4, GIMAP1, GIMAP7, GIMAP8, GLE1, GLRX2, GMFG, GNA13, GOLGA2, GPR22, GPR35, GRAP2, GSTA1, GSTM2, GTF2F1, GUCY1B1, H1-10, HAT1, HHLA2, HIVEP3, HNRNPK, HRNR, HSBP1, IBA57, ICAM1, ICOS, IDO1, IER5, IFIT5, IFT20, IL12RB2, IL18, IL18R1, IL1B, IL1RN, IL6ST, ILF2, ING5, INTS6, IPCEF1, IPO11, IRAK2, IRF5, IRF8, IRGQ, JADE1, JAK3, JAZF1, JUNB, KBTBD7, KCNE1, KDM6B, KIF18B, KLF17, KLF4, KLF6, KLHDC4, KLRK1, KSR2, KY, LEF1, LIN54, LIPT2, LMNB2, LMX1A, LRCH4, LRIG1, LRP8, LRRC8B, LUZP2, LYRM2, MACF1, MAEA, MAP2K1, MAP3K8, MARCHF3, MDP1, MED1, MED31, MFAP3, MFSD2A, MGAT1, MIB1, MINDY2, MIS18BP1, MKNK2, MLC1, MLEC, MLLT10, MOCS3, MPZL1, MRFAP1L1, MRNIP, MRPL48, MS4A3, MS4A6A, MTARC1, MTIF3, MVP, MYCBP2, MYH11, N4BP1, NADK, NAMPT, NASP, NCF2, NCKAP5L, NCOR1, NEDD9, NFATC1, NFE2L3, NFIC, NFKB1, NFKB2, NFKBIA, NFKBIB, NFKBIE, NFKBIZ, NFYA, NGRN, NID1, NINJ1, NISCH, NLRP5, NOP58, NR4A2, NR4A3, NR6A1, NRG1, NT5DC1, NUAK2, NUBP1, NUP153, ONECUT2, OPTN, OR2B11, OR2W3, OR5D18, OTULIN, P2RY13, PAG1, PAGR1, PAIP2, PALLD, PALM2AKAP2, PARP1, PCED1B, PCP4, PDCD1LG2, PDE4B, PDIA6, PER1, PFKFB2, PGD, PHB1, PHF10, PHGDH, PHLPP1, PHRF1, PIGU, PIK3CG, PIKFYVE, PIM3, PKD2, PLAUR, PLEC, PLEK, PLEKHA2, PLK2, PLXDC2, PNMA1, PNP, POLR2F, PPP1R12B, PPP1R3B, PPP2R5E, PRDM1, PRDM13, PRIMPOL, PRKAG2, PRKCA, PRR5, PRTFDC1, PSMA2, PSMD9, PTCHD4, PTK2B, PTPN14, PTPN6, PTPRJ, PTPRU, PUM3, PXN, QTRT2, RAB11FIP2, RAB27A, RAB3IL1, RAB44, RAB5B, RAB8B, RABL3, RAC2, RAP1A, RAP2B, RAPGEF1, RAPGEFL1, RARG, RASSF2, RBM7, RBMS1, RBMXL1, RBP7, RELA, RELB, RFK, RFLNB, RFXANK, RGCC, RGS14, RGS3, RGS6, RHOC, RHOG, RHOQ, RIGI, RILPL2, RNASE3, RNF135, RNF144B, RNF39, ROBO3, RPL14, RPL26, RRP1B, RUNX3, RXRA, RYR3, S100A11, S100P, S1PR1, S1PR5, SALL1, SAMD1, SAMSN1, SCG3, SEC22A, SERPINB1, SERPINB8, SESN2, SETMAR, SGPL1, SGTB, SH2B3, SH3BP5L, SHQ1, SLAMF7, SLC16A1, SLC23A2, SLC25A37, SLC5A4, SLC8A3, SLC9A9, SMIM7, SMNDC1, SMYD3, SNN, SNRNP27, SNRPB2, SNU13, SNX29, SOS1, SOX8, SPART, SQSTM1, SRC, SRP14, SRSF2, ST6GAL2, ST7, STAB1, STAP2, STEAP2, STK10, STMN1, STX5, SYNGAP1, TAAR5, TAGAP, TAMALIN, TANC1, TBL1XR1, TCEA1, TFAP2C, THAP2, THEMIS2, THRB, TICAM1, TICRR, TIFA, TIGAR, TIPE2, TK2, TLR1, TMEM131L, TMEM134, TMEM216, TMEM229B, TMEM63B, TMEM64, TMSB10, TNFAIP3, TNFAIP6, TNFAIP8, TNFRSF12A, TNFRSF9, TNIK, TNIP1, TNIP2, TOE1, TOR1AIP1, TOR1B, TOX, TRAF1, TRAF4, TRAPPC6B, TRIB1, TRIP10, TRMT10C, TRMT6, TSEN2, TSPYL1, TTC22, TTC23, TUBA1A, TUBB, U2SURP, UAP1, UBALD1, UBE2V2, UBFD1, UBR3, UBXN1, UNC119, UPF3A, UPP1, USP10, VOPP1, VPS11, VPS37B, VWC2, WARS1, WASF1, WASF3, WDFY3, WDR45B, WDR64, WHAMM, WIPF2, WNK4, WNT7B, XYLT1, YES1, YIPF5, YME1L1, YPEL2, YPEL5, ZBED11, ZBP1, ZBTB20, ZBTB38, ZBTB5, ZC3H10, ZC3H12A, ZC3H7A, ZCCHC3, ZDHHC18, ZNF217, ZNF471, ZNF519, ZNF764, ZNF766, ZNF787

Column: 41591_2025_3887_MOESM2_ESM.xlsx-Supplementary_Data_12-feature
Genes (367): ABTB2, ACOT13, ACP4, ACSL1, ACTA2, ACTR6, ADGRB2, ADGRG3, ADK, AGBL5, AIMP2, AKAP13, AKT2, ALPK1, ALPL, ANKRD53, ANTKMT, APPL2, AQP9, ARFGEF1, ARFGEF3, ARHGAP22, ARHGAP24, ARL5A, ARL6IP4, ARMC5, ARMH3, ASTN2, ATP5F1D, ATP5ME, BABAM1, BABAM2, BAHD1, BBX, BCL2, BEND5, BLOC1S4, BPIFA3, C12orf56, C12orf57, C1orf116, C6orf163, C8orf48, CA4, CCDC126, CCDC62, CCN2, CCNJL, CD151, CD300A, CDC14A, CDK10, CDKN1A, CDKN1C, CEP135, CFD, CHCHD10, CHTOP, CLIC3, CLINT1, CMTM2, CNOT10, CNTNAP1, CNTNAP2, CNTNAP3, COL26A1, COL4A2, COX8A, COXFA4L2, CREB5, CRIP1, CRKL, CRYBA4, CSGALNACT2, CXCL1, CXCL8, CXCR1, CXCR2, CYP4F3, DAB2, DAGLB, DAPP1, DGAT2, DIO3, DIP2C, DLK1, DNAH8, DNAJC8, DOCK1, DOK1, DOK2, DPYSL3, DTX1, DUSP1, DUSP19, EDC4, EDNRA, EHD3, EIF2AK2, EIF2S2, EIF3CL, EIF4G3, EIF5AL1, EMP1, EPB41L3, EPOP, ERGIC1, ERMN, ETNK2, EVI2A, EXOC4, FAM168B, FAT1, FBXL13, FBXL16, FCGR3B, FEZ2, FHAD1, FKBP1C, FPR2, FSIP2, GABPA, GALR1, GCA, GCC1, GDNF, GFI1, GNAI1, GOPC, GPR12, GRAP2, GRID2, GRIN2A, GSTT2B, GTF2IRD1, GYS1, GZMM, H1-10, H3-5, HCST, HDAC4, HES4, HIVEP1, HLA-DQB1, HMOX1, HSPA5, ID1, IER5L, IGF2BP2, IL15, IL1R1, IL1R2, INTS1, IRAK4, IRF1, ISL1, IST1, ITGA2, ITGB1BP2, JOSD2, KCNG1, KCNJ15, KCNJ2, KCNMA1, KREMEN1, LAMB1, LAMP1, LAT2, LCOR, LDLRAP1, LEPR, LHPP, LIMA1, LINGO1, LIPJ, LMNA, LRP1B, LRP2, LUZP2, MAD1L1, MAFB, MAN1B1, MANF, MAP3K11, MAP3K13, MAP4K5, MAPK3, MAX, MBOAT2, MBTD1, MFSD6L, MGAM, MGAM2, MGMT, MIA2, MIF4GD, MME, MOB3C, MRPL44, MRPS15, MRRF, MT2A, MTHFD1L, MYO1E, MZT2B, NAA80, NABP1, NACA2, NAMPT, NAV1, NCAM2, NDUFB7, NEDD4L, NICOL1, NID1, NME3, NR4A1, NRIP3, NTRK2, NUDT3, NXPE3, ODAD1, OGDH, OGFOD1, ONECUT2, OR5D18, OSBPL10, OTX2, PABPC3, PC, PCED1B, PDE6D, PDLIM5, PDLIM7, PEX5L, PHACTR2, PILRB, PLCB2, PLEKHH3, PLIN4, PLIN5, PLPP3, POLE, POLR2L, POTEE, PPP2R5A, PRDM14, PREX2, PROK2, PRPSAP2, PRTFDC1, PSTPIP2, PTGS2, PTP4A1, RAB11FIP3, RAET1L, RAI14, RANBP17, RAPGEF6, RASEF, RAX, RBM46, RGS14, RHOB, RHOH, RHOQ, RIMS2, RNF135, RNF150, RNF180, RNF220, ROBO1, ROMO1, RPL26, RPLP1, RPS15, RPS23, RPS28, RPS29, RRAS, RRAS2, RUFY2, RUNX3, SALL3, SDCCAG8, SEC14L1, SEMA3C, SEMA6D, SERPINH1, SFMBT2, SIAH2, SIK1, SKIDA1, SLC26A8, SLC35F3, SLC37A3, SLC44A2, SLCO3A1, SLIT2, SNAI1, SNCA, SNX27, SOCS1, SOX1, SPATA13, SPATA7, SPHK1, SRC, SRCIN1, STAT5B, STEAP4, STX5, SULT1A1, SYNPO2L, TACC3, TAL1, TBC1D20, TBC1D22B, TBCB, TBL1XR1, TENM2, TENT2, TERF2, THBS3, THRB, THSD7A, TIA1, TK2, TMBIM4, TMEM160, TMEM238, TMOD2, TNFRSF10C, TNFRSF1A, TNFRSF8, TNIP3, TRIM25, TSPAN13, TSPO, TUBB2A, TXNDC12, UFC1, UFD1, UNC5C, UPF3A, USP37, USP6NL, VAMP5, VAV3, VNN2, VWA5A, WAPL, WASF3, WDR70, WDTC1, XKR9, XPC, XRN2, YARS1, YES1, ZC3H11B, ZC3H18, ZCCHC14, ZDHHC1, ZFR2, ZNF37A, ZNF471

Column: 41591_2025_3887_MOESM2_ESM.xlsx-Supplementary_Data_13-feature
Genes (561): AACS, ACAA1, ACAD9, ACAP2, ACBD3, ACSL3, ADAM9, ADAP1, ADARB2, AHCTF1, AIF1, AIP, AKAP10, AKNA, AKR1B1, AKT2, ALAS1, ALG11, AMN, AMN1, AMY2B, ANAPC5, ANKIB1, ANKRD22, ANKS1A, ANP32A, AP1M1, AP2A2, APMAP, APPL2, AQR, ARF3, ARF6, ARHGAP25, ARHGAP26, ARHGEF1, ARMH1, ARRB2, ARRDC2, ASB7, ATG13, ATOH1, ATP11B, ATP1A4, ATP2B4, ATP5F1A, ATP5MC2, ATXN7L1, B2M, BAG6, BAIAP2L1, BBS1, BCAS3, BCL2L1, BIN2, BIRC3, BNIP1, BRIX1, BTAF1, BTG1, C15orf61, C6orf163, CABYR, CALB2, CANX, CARS2, CASP4, CASQ2, CASZ1, CBX7, CCDC102A, CCDC159, CCDC40, CCDC57, CCDC60, CCL25, CCT3, CDC34, CDKN2C, CDYL, CELF2, CEMIP2, CEP15, CEP192, CEP250, CH25H, CHCHD10, CHMP1B, CLCN6, CLHC1, CLTB, CMTM3, CNNM3, CNPY3, COASY, COL24A1, COMMD10, COPS2, COQ6, CORO1A, CREB3L2, CREBBP, CRTAP, CRTC3, CSF3R, CSNK1G2, CSTF2T, CTNNA2, CTU1, CUL3, CXCL6, CYB5R3, CYC1, CYSTM1, DAB2IP, DAP3, DAPK3, DAPP1, DCAF17, DDI2, DDX19A, DDX55, DELE1, DENND11, DENND2B, DGKD, DHODH, DIMT1, DMRT3, DNM1, DNTTIP2, DOCK1, DOK1, DRC11, DSP, DTD1, DUSP1, E2F2, EFCAB6, EGFLAM, EGLN3, EHD3, EID2, EID3, EIF1B, EIF2B3, EIF3H, EIF3L, ELL3, EMILIN2, ENO1, EPHX1, EPM2AIP1, EPN1, EPSTI1, ERCC3, ERI1, ERP29, ESYT2, ETAA1, EVI2B, EYA4, FABP1, FAF1, FAM221A, FANCI, FAT1, FBN2, FBXL5, FBXL7, FCGRT, FEZ2, FGFR1OP2, FKBP1B, FLI1, FMNL1, FMOD, FOXP1, FRMD4A, FSTL5, FUCA1, FUT4, FYTTD1, GABRA2, GALNT9, GAPDH, GCC1, GCFC2, GDF6, GFM2, GGA1, GIPC3, GLRX2, GLYR1, GNA12, GNA13, GNS, GOLGA7, GORASP1, GP5, GPRC5C, GRAP2, GRB10, GRHL3, GRID1, GRIK3, GRIK4, GSN, GTF3C5, GUF1, H2AJ, H4C9, HAVCR2, HECTD4, HERC2, HEXIM1, HINT1, HK1, HLA-A, HLA-DRA, HMGB1, HNRNPA2B1, HOOK2, HSD17B11, HSD17B4, HSPG2, IFIT3, IFT20, IK, IKZF5, IL10RA, IL18BP, IMPDH1, INO80, IPO5, ITGAD, ITGB1BP2, ITM2B, JAK3, JDP2, JUND, KCNK13, KCTD12, KDM6B, KHDRBS2, KIF12, KPNA2, KPNA6, KYAT3, LAMA5, LAPTM5, LARGE1, LARS2, LDAH, LDB1, LDHA, LDLRAP1, LGALS3, LIMD2, LRP2, LRRC41, LSM10, LY86, LY9, MADCAM1, MADD, MAEA, MAFG, MAP4K1, MAPKAPK2, MAPKBP1, MATN4, MBD2, MBD6, MCM7, MDGA2, MDP1, MED13, MED15, MEF2D, METTL9, MFNG, MIB1, MIER3, MIF4GD, MINK1, MIX23, MKNK2, MOB3C, MPDZ, MPHOSPH10, MRPL11, MRPS27, MTF1, MTHFD1, MTHFR, MTOR, MVD, MXD4, MYO15A, MYRF, NADSYN1, NBPF1, NCOR1, NCOR2, NDUFS6, NDUFV2, NECAP2, NEK4, NELFCD, NEXN, NFE2L1, NFYC, NHERF1, NIP7, NIPAL3, NLRC5, NOD1, NOL10, NOMO1, NR4A3, NRG1, NSMCE3, NTAN1, NUDT6, OPHN1, OSBPL10, OTUB1, OXCT1, P3H1, PARP8, PARVG, PAWR, PAXBP1, PCDHA2, PCDHA7, PCDHAC2, PDE5A, PDHX, PDK1, PDLIM5, PDSS1, PHF12, PICALM, PIGG, PIGW, PIK3AP1, PIK3IP1, PIKFYVE, PISD, PKM, PLCB2, PLCD1, PLEKHO1, PLK3, PLK5, PLPBP, PLXNA1, PNPLA2, POLDIP3, PPP2R5A, PPP2R5E, PPP6C, PRDM2, PRKCB, PRKCI, PRKG1, PROX1, PRR16, PRR5, PRTFDC1, PSMB6, PSMD7, PSTPIP2, PTGES3, PTPN18, PURB, R3HDM2, RAB11B, RAB11FIP3, RAB1B, RAB27B, RAB4B, RAET1L, RANBP1, RAPGEFL1, RARA, RASA2, RASGRP4, RASSF3, RASSF8, RBCK1, RBM18, RCOR3, RCSD1, REEP4, RFFL, RHOT2, RIN3, RIPOR3, RNF135, RNF212B, RNF41, ROR2, RP9, RPL3, RPS14, RPS20, RPS5, RRAS, RSAD1, RUNX3, SALL1, SBNO2, SCAND1, SCFD2, SCN3A, SELENBP1, SEPHS2, SERBP1, SERPINH1, SF3A1, SH2B2, SIN3B, SIRT2, SKIDA1, SLA2, SLC15A4, SLC1A4, SLC25A28, SLC2A9, SLC32A1, SLC35A1, SLC35G2, SLC38A12, SLC7A6, SLC7A7, SLC8A2, SLF1, SLK, SMARCA2, SMARCA5, SMARCD1, SMC4, SNAP91, SNRPB2, SNX11, SNX29, SOHLH1, SOX11, SOX17, SPOUT1, SPTY2D1, SRD5A1, SRP68, SRP9, SRRM2, SSR2, ST3GAL1, STK11IP, STK25, STK35, STOM, STXBP1, SYS1, SYT15, SYT6, TADA1, TAS2R1, TASOR2, TBC1D32, TBC1D9, TBC1D9B, TCP11, TDRP, TECR, TERF2, TEX261, TFEC, TFF1, TFR2, TGFB1, TGIF1, THRAP3, TIPE1, TK2, TLL2, TMC6, TMED6, TMED8, TMED9, TMEM115, TMEM150C, TMEM219, TNFRSF25, TNFRSF8, TNFSF15, TNIP2, TNR, TOM1, TOM1L1, TOM1L2, TPT1, TPX2, TRAPPC8, TRAPPC9, TRIM62, TRIR, TRPS1, TTC31, TTL, TTPA, TUBB, TXNDC12, UBA7, UBB, UBE2F, UBE2J1, UBE2N, UBE2Q2, UBE3A, UBN2, UBR1, UBR2, UBTF, UFD1, UNKL, USF2, USP17L1, USP45, USP49, VAC14, VAMP8, VAPA, VIT, VMA22, VPS26C, VPS53, VWA8, WDR45B, WIPF2, XPO4, XYLT1, YARS1, YES1, YTHDF3, ZBTB20, ZDHHC2, ZFC3H1, ZFP2, ZFP28, ZGPAT, ZMIZ2, ZNF513, ZNF514, ZNF598, ZNF654, ZNF700, ZNF827, ZNHIT3, ZPR1

Column: 41591_2025_3887_MOESM2_ESM.xlsx-Supplementary_Data_14-feature
Genes (572): AADACL2, AASS, ABCA2, ABLIM1, ACOX3, ACTR6, ACVR1C, ADAM23, ADAM8, ADGRB2, ADGRG1, ADGRG5, ADRB2, ADTRP, AGAP1, AGBL5, AHRR, AJM1, AKAP13, AKAP5, AKAP7, ALDH2, ALS2CL, AMIGO1, AMOT, ANK3, ANKRD46, ANKRD55, APMAP, APOBEC3G, APOBEC3H, APOBR, APOLD1, ARHGAP15, ARHGAP17, ARHGAP24, ARHGEF28, ARL4C, ARSB, ARVCF, ASCL2, ATF3, ATF7IP2, ATP1A3, ATP5MC2, ATP7B, ATP9A, AUTS2, B3GAT1, B3GNT7, BAHCC1, BASP1, BCAR3, BCAT1, BCL2A1, BFSP1, BICC1, BMP4, BNC2, BPGM, BPIFA3, BRF1, BTNL8, C12orf75, C1orf21, C4orf50, C8orf48, CA6, CACHD1, CACNA1I, CACNA2D2, CADM1, CAMSAP2, CARMIL3, CASZ1, CBX6, CCDC102A, CCDC178, CCL22, CCL23, CCL3, CCL3L1, CCL4, CCL4L2, CCL5, CCR7, CD160, CD72, CD79B, CD84, CD8A, CD8B, CEACAM5, CEACAM6, CELSR1, CEP78, CERCAM, CERK, CES1, CHPT1, CHST12, CLDND2, CLHC1, CLIC3, CLMN, CMC1, CMTM4, COL24A1, COL6A2, COLGALT2, CREM, CRTAM, CST7, CTSW, CX3CR1, CXCL10, CXCL11, CXCL17, CXCL8, CXCL9, CXCR2, CYP1A1, CYP1B1, CYP39A1, DAGLB, DAPK1, DAPK2, DCBLD2, DCHS1, DCUN1D4, DDI2, DHX58, DIO3, DIP2C, DLG5, DNAH8, DRAXIN, DTHD1, DTX1, DUSP1, DUSP2, DUSP5, DZIP3, EBF4, EDAR, EDIL3, EDN1, EEIG1, ENC1, ENPP4, EOMES, EPB41L3, EPB41L4A, EPHB2, EPHX2, ERBB2, ETS1, EWSR1, EXPH5, EYA3, F2R, FAM110C, FAM153A, FAM53B, FASLG, FAT1, FBN2, FBXL16, FCGR3A, FCMR, FCRL1, FCRL3, FCRL6, FFAR2, FGD4, FGD6, FGFBP2, FHIT, FIGN, FLT3, FOSB, FOXK1, G0S2, GABARAPL1, GAL3ST4, GASK1B, GBP1, GBP5, GBX2, GCNT4, GFI1, GFOD1, GGTA1, GLB1L2, GLS2, GNG2, GNLY, GP5, GPR15, GPR153, GRIA2, GYG1, GZMA, GZMB, GZMH, GZMK, GZMM, H1-2, H1-4, H2AC20, H2BC18, H2BC4, H2BC5, HECW1, HLA-DRA, HMGCLL1, HOPX, HOXC4, HPSE2, HSPA1A, HTR2A, IFIT2, IFIT3, IFITM1, IFITM2, IFNG, IFNLR1, IL12B, IL12RB1, IL15, IL1B, IL20RB, IL21R, IL2RB, IL6ST, INO80, INSR, INSYN2A, IRAK3, ISL2, ITGA6, ITGAD, ITPRIPL1, IVD, JAK1, JAKMIP1, JAKMIP2, JUN, KBTBD11, KCNC3, KCNJ8, KCNMA1, KCTD11, KCTD12, KDM5B, KHDRBS2, KIAA1671, KIF19, KIF27, KIFC3, KIR2DL1, KIR2DL3, KIR3DL2, KLF2, KLRC2, KLRC3, KLRC4, KLRD1, KLRF1, KLRG1, KLRK1, KRT72, LAG3, LAMP3, LDLR, LDLRAD4, LEF1, LGR6, LHX8, LIMCH1, LIPF, LITAF, LLGL2, LMO2, LMO7, LRIG1, LRIG3, LRP1, LRP6, LRRC17, LRRN1, LRRN3, LTBP3, LUZP2, LY9, LYAR, LYRM9, MAD1L1, MADCAM1, MAF, MAL, MAL2, MAN1C1, MAP1LC3A, MAP3K8, MARCHF11, MARCHF7, MARK3, MATK, MBTD1, MCTP2, MEIS2, MEX3D, MFHAS1, MLC1, MLF1, MMP23B, MPZL2, MRI1, MS4A10, MSC, MSLN, MSMB, MTARC1, MTIF3, MTNR1A, MXRA7, MYCL, MYO1G, MYO3B, MYO6, NABP1, NAV2, NCALD, NCKAP1, NCOR2, NCR1, NCR3, NEDD9, NFATC1, NFE2L3, NINL, NKD1, NKG7, NMUR1, NR4A2, NR6A1, NRCAM, NRIP1, NTNG2, NUAK1, NUDT19, OASL, OBSCN, OSBPL10, OSM, P2RY6, PABPC3, PATL2, PCDH17, PCDHB14, PCNA, PCNT, PCSK5, PDCD1, PDE1C, PDE4B, PDE9A, PDGFC, PDGFD, PDGFRB, PF4, PID1, PIF1, PIGR, PKD2, PLAG1, PLCL1, PLEC, PLEKHF1, PLEKHG3, PLEKHG4B, PMAIP1, PODN, POFUT4, POLH, PPBP, PPHLN1, PPP1R16B, PPP2R2B, PRDM13, PRDM2, PRF1, PRKCA, PRKG1, PRLR, PROK2, PRR16, PRR19, PRR5, PRR5L, PRSS23, PSMG1, PTCH1, PTGDR, PTGDS, PTGS2, PTK2, PTMS, PTPN14, PTPRC, PTPRJ, PTPRM, PYHIN1, RAB11FIP5, RAB27A, RAB27B, RAB32, RASAL2, RASGRF2, RBFOX1, RCAN3, REEP1, RERE, RET, RETREG1, RETREG3, RGMB, RGS1, RGS10, RGS3, RGS9, RHEBL1, RHOB, RHOQ, RIN2, RNF135, RNF157, RNF217, RPTOR, RRAS2, RTP5, RUNX3, S1PR5, SAMD12, SAMD3, SAMD9, SART1, SASH1, SBK1, SCD5, SCGB3A2, SEMA4C, SEMA6B, SERINC5, SERTAD1, SESN2, SETBP1, SFTPA2, SH2D1A, SH2D1B, SH2D2A, SHTN1, SIM1, SIPA1, SLA2, SLAMF7, SLC16A10, SLC1A7, SLC22A17, SLC24A4, SLC4A4, SLC6A11, SLC7A6, SLCO4C1, SLX4IP, SNED1, SNTG1, SNX29, SORCS3, SOX13, SPEG, SPG11, SPN, SPON2, ST3GAL4, ST3GAL6, ST6GAL2, ST7, STAB1, STAU2, STK33, SYDE2, SYNE1, SYNE2, SYNE3, SYTL3, TBKBP1, TBX21, TCEA3, TENT5C, TESPA1, TFAM, TFDP1, TFEC, TGFBR3, TLE4, TLL1, TLR3, TMCC3, TMEM170B, TMEM216, TMEM220, TMEM256, TMEM63C, TNFRSF10D, TNIP3, TOGARAM2, TOX, TP53INP2, TPCN1, TRABD2A, TRIM7, TRMT6, TRPC1, TSEN54, TSHZ2, TSPAN14, TSPAN15, TSPOAP1, TTC16, TTC22, TTC23, TTC38, TTC9, TXK, UAP1, UBE2S, UBIAD1, UPP1, USP10, USP28, USP6NL, UTF1, VCAN, VIPR1, VOPP1, VSTM2A, WDR64, WFDC2, WIPI2, WNT2, WRAP73, WWC2, WWOX, XCL2, XYLT1, YPEL1, ZC3H12C, ZFHX3, ZFP28, ZNF148, ZNF292, ZNF395, ZNF471, ZNF616, ZNF660, ZNF662, ZNF683, ZNF787, ZPBP2, ZSCAN18

Column: 41591_2025_3887_MOESM2_ESM.xlsx-Supplementary_Data_15-feature
Genes (430): ABCB4, ABO, ACVR1C, ADAM28, ADAMTS17, ADAP1, ADGRE2, ADGRG3, ADTRP, AFAP1, AFF3, AGAP1, AHNAK2, AK5, AKAP13, ALDH16A1, ALPL, AMIGO1, ANGPTL7, ANKRD55, ANXA3, AP3B1, AQP9, ARHGAP10, ASAP1, ATAD3A, ATP10B, ATP5MF-PTCD1, BABAM1, BANK1, BCAR1, BCL11A, BCL2A1, BCL7A, BCL7C, BCLAF1, BEND4, BLK, BLNK, BNIP3L, BTBD18, BTN1A1, C8orf48, CA4, CACFD1, CACHD1, CARS2, CCDC200, CCNJL, CCSER1, CD101, CD14, CD19, CD22, CD40, CD72, CD74, CD79A, CD79B, CD83, CDK20, CDK5RAP3, CDK6, CELSR1, CFAP418, CHI3L1, CHLSN, CIITA, CLCN1, CLEC17A, CMTM2, CNR2, CNTNAP2, CNTNAP3, COBLL1, COL19A1, COL26A1, COL4A4, COL5A1, COLEC12, COPZ1, CORO2B, CPNE5, CR2, CROCC2, CRTC3, CRY1, CSGALNACT1, CXCL1, CXCL8, CXCR1, CXCR2, CXCR5, CYP39A1, CYP4F3, DAGLA, DAPK1, DCAKD, DENND5B, DERL3, DIPK1B, DIRAS1, DIXDC1, DOCK3, DPF3, DRAXIN, DROSHA, DSEL, DSP, DTX1, DTX4, DYNC2I2, DYRK2, EBF1, ECT2, EDAR, EEIG1, EGFR, EPHX2, ESRRA, EXT1, FADS3, FAM110C, FAM111B, FAM153A, FAM53A, FANCG, FCER2, FCGR3B, FCRL1, FCRL2, FCRL5, FCRLA, FFAR1, FGD2, FHIT, FKBP5, FNTA, FOXB1, FOXK1, FOXN3, FOXP4, FSTL1, G0S2, GALNT16, GCNT4, GET4, GFI1, GJB6, GLB1L2, GNAI1, GNG11, GNG7, GP5, GPR35, GRIA2, GTPBP8, H2AC6, H2BC4, HAT1, HELZ2, HERC2, HEXD, HIP1R, HLA-DMB, HLA-DOA, HNRNPA0, HPCAL1, HRK, HS3ST1, HTRA1, HVCN1, ICOSLG, IER5, IFI44L, IFITM2, IGLL5, IL1R2, IL7R, ILDR2, IMPDH1, INPP4B, ISL2, ISM1, ITGA6, JUP, KCNC3, KCNH8, KCNJ15, KCNJ2, KCNT1, KCTD5, KHDRBS2, KLHL14, KMO, KRT18, KRT72, KRTAP3-2, KY, L2HGDH, LAMA5, LAMC1, LARGE1, LARGE2, LEF1, LFNG, LIPJ, LIX1, LOC102723996, LOC124903372, LRIF1, LRIG1, LRP2, LRP6, LRRC8C, MACROD2, MAD1L1, MAL2, MAP4K3, MAPK10, MCM10, MEF2C, MFSD2A, MGAM, MGAM2, MICAL3, MME, MMP17, MMP9, MOBP, MPC1, MRPS15, MS4A1, MSX2, MTCL2, MYBPC2, MYO1C, MYO1E, MYOM2, MZB1, N4BP3, NAMPT, NCAM2, NCKAP5L, NEDD4L, NEFM, NEIL1, NFE2L3, NFKBID, NIBAN3, NID1, NIPAL4, NKX2-2, NOTCH1, NPTX2, NR4A1, NRG1, OR4K13, OSBPL10, OSCAR, P2RX5, PABPC3, PAG1, PAWR, PAX5, PCBP3, PCDH9, PCDHGA4, PCM1, PDE4DIP, PDIA6, PEAK3, PECAM1, PGCKA1, PIANP, PIK3AP1, PILRB, PKIG, PLCL1, PLEC, PLEKHG1, PLXNB2, PMEPA1, PNOC, PNPLA3, POLR2B, POU2AF1, PPBP, PPP1R14A, PPP1R2B, PPP2R5E, PPP3CA, PPT2, PRKAR1B, PRKCZ, PRR5, PTGS2, PTPN21, RAB32, RABEP2, RAI1, RALGPS2, RAPGEF5, RASGEF1B, RASGRP3, RASSF1, RBM26, REG1A, RELT, RET, RGS10, RGS20, RHBDF2, RHOB, RIN3, RIPOR1, RNF135, RPL26, RPS15A, RPTOR, RUBCNL, S100A12, S100P, SALL1, SCG2, SCN3A, SEMA4B, SEMA6B, SEPTIN10, SERPINA3, SH2D1A, SH3GL2, SIGLEC1, SIPA1L3, SKP2, SLC15A2, SLC16A10, SLC16A3, SLC17A9, SLC2A6, SLC32A1, SLC39A14, SLC6A19, SLC7A6, SLX4IP, SMAD2, SNAP91, SNX22, SNX29, SNX8, SORCS3, SP8, SPAG4, SPIB, SRC, SRRM4, SSH3, ST6GALNAC4, STAP1, STK32B, STRA8, SWAP70, SYDE2, SYNGR2, SYNPO, SYT12, SYT9, TAL1, TAP1, TCF4, TCL1A, TDRD9, TEDC1, TFAP2C, TGFB2, THAP10, THOC1, THRB, TK2, TMEM150B, TMEM216, TMEM272, TNFRSF10C, TNFRSF13B, TNFRSF13C, TNFRSF8, TOR4A, TRABD2A, TREML2, TRIM26, TRIO, TRPC1, TSHZ2, TSPAN13, TSPAN14, TSPAN15, TTC21A, TTLL10, TTYH3, TUBB6, UBAC2, UBE3C, UBFD1, UFC1, UNC5C, UNC93B1, UNKL, UPP1, USP6NL, VAV2, VIM, VNN2, VOPP1, VPREB3, VPS37B, WDFY4, WDR46, WRAP73, ZC3H11B, ZCCHC14, ZDHHC23, ZHX2, ZNF423, ZNF469, ZNF536, ZNF598, ZNF787, ZNF860, ZSCAN18, ZSWIM2

Column: 41591_2025_3887_MOESM2_ESM.xlsx-Supplementary_Data_16-feature
Genes (642): A2M, AAGAB, ABCA1, ABCB4, ABLIM1, ABLIM3, ACE, ACRBP, ACTN1, ADAP1, ADGRA3, ADGRF1, ADM, AFF3, AGAP1, AGBL4, AHRR, AJAP1, AKAP13, AKAP19, AKAP6, AKAP7, ALPK2, ALPP, ALX3, AMIGO1, ANGPT1, ANKRD22, ANKRD46, APBB2, APLP1, APOBEC3A, ARB2A, ARGLU1, ARHGAP15, ARHGAP26, ARL15, ARSA, ASB13, ASB2, ASPM, ATF3, B2M, BACH1, BACH2, BAG6, BCL11A, BCL7A, BDNF, BEND5, BMF, BMP6, BRME1, BST1, C1QA, C1QB, C1QC, C4orf50, C7orf25, CA2, CABP5, CACHD1, CAVIN2, CCHCR1, CCL20, CCL28, CCL3, CCL5, CCL7, CCNG2, CCNJL, CCR1, CCR2, CCR4, CCR5, CCSER1, CD101, CD19, CD200, CD300C, CD300E, CD40LG, CD70, CD79A, CD8A, CD8B, CDCA7, CDCP1, CDH15, CDK14, CDYL, CEACAM16, CEACAM5, CENPB, CENPE, CENPF, CFAP161, CFLAR, CHMP7, CIMAP1D, CISH, CITED4, CLDN5, CLEC17A, CLEC1B, CLEC6A, CLIC5, CLMB, CLU, CMPK2, CMTM4, CMTM5, CNR2, CNTN5, COL13A1, COL19A1, COQ8A, CORO2B, CPXM1, CSF3, CST7, CTDSPL, CTSA, CTSL, CTTN, CXCL10, CXCL11, CXCL17, CXCL2, CXCL5, CXCL8, CXCL9, DAGLB, DBP, DCHS1, DDIT4, DDX60L, DGKH, DIRAS1, DKK1, DKK2, DLG4, DNAL1, DPF3, DPP7, DSE, DTX4, DUSP4, DUSP6, DXO, EBF1, ECHDC3, EDAR, EEIG1, EGF, EGFLAM, EGR1, EGR2, EGR3, EHD3, EIF3E, ELOVL7, EMP1, ENKUR, EPHA2, EPHA5, EPHX1, EPS8L1, EPSTI1, EREG, ERG, ESAM, ETS1, ETV7, EVC, EXT1, EYA3, F13A1, FAM110B, FAM20A, FAM221A, FAT4, FAXDC2, FBLN2, FBXO39, FCER2, FCGR1A, FCRL1, FFAR2, FGF20, FGF21, FGL1, FGR, FLOT1, FLT3, FLT3LG, FOS, FOSB, FOSL1, FOXI2, FOXK1, FOXN3, FOXQ1, FRMD4A, FSTL1, GAL, GASK1B, GATB, GBP1, GBP5, GET4, GFI1, GFI1B, GGTA1, GIPC1, GLB1L3, GLT1D1, GNAZ, GNG11, GNG7, GP9, GPR15, GPR171, GPR39, GRHL3, GUCY1B1, GULP1, GZMA, GZMH, GZMK, H1-3, H1-4, H2AC6, H2BC11, H3C10, HAS2, HAUS3, HELZ2, HES1, HES4, HGF, HHEX, HIVEP3, HLA-A, HLA-B, HLA-C, HPSE, HRNR, HSPA1L, ICOS, IER5, IFI27, IFI30, IFI35, IFI44, IFI44L, IFI6, IFIT3, IFNG, IGF1R, IGSF9B, IL1B, IL21R, IL24, IL32, IL6, INSYN2A, IRF7, ISG15, ITGA2B, ITGB3, ITGB5, ITPR1, JAKMIP1, JARID2, JCHAIN, JDP2, JUN, KBTBD11, KCNA2, KCNH8, KCNJ2, KCNK2, KIAA0513, KIAA1671, KIF11, KIF18B, KIT, KLHDC7B, KLHL14, LAG3, LAMP3, LAP3, LARGE1, LCOR, LGALS12, LGALS3BP, LGALSL, LHFPL2, LHPP, LHX2, LIG4, LIMCH1, LMNA, LOC124903372, LPAR6, LRIG1, LRP12, LTBP1, MAD1L1, MAD2L1, MAFB, MAP1A, MAP2, MAP3K7CL, MARCHF1, MATN3, MAX, MBTD1, MCF2L2, MCOLN2, MDK, MEIS1, METTL22, MFAP3L, MFSD2B, MGMT, MKI67, MMD, MMP1, MMP28, MPEG1, MPIG6B, MPPED2, MPZL1, MSC, MSTN, MTCL2, MTURN, MUC16, MVB12B, MX1, MYCL, MYL9, MYLK, MYO10, MYO1E, MYO1G, MYOF, NATD1, NAV2, NCAM1, NCAM2, NCAPH, NCOA4, NCOR2, NDST1, NEFM, NEIL1, NFATC1, NFE2L3, NGLY1, NIBAN2, NIBAN3, NID2, NLRC5, NOG, NPDC1, NRCAM, NRGN, NRIP1, NRIP3, NRXN3, NSUN7, NT5M, NUAK2, NUGGC, NYAP2, OAS1, OAS2, OAS3, OASL, OAZ2, OLIG1, OLR1, OSM, OTOF, P2RY13, P2RY2, P2RY6, PAG1, PAIP2, PALLD, PAM, PAQR7, PARD3, PARP14, PARP9, PAX5, PBX1, PC, PCNA, PCSK6, PDCD1LG2, PDGFA, PDGFB, PDZK1IP1, PDZRN4, PEAR1, PEG10, PF4, PF4V1, PFKP, PGAP1, PHLDA1, PID1, PKD2, PKHD1L1, PLAG1, PLAGL1, PLEC, PLEKHG1, PNP, POLR1F, PPBP, PPM1F, PPM1H, PPP1R13L, PPP2R5E, PRAG1, PRKAR2B, PROS1, PRR4, PRR5, PSCA, PSMB9, PSRC1, PTCRA, PTGS1, PTGS2, PTK7, PTPN13, PTPN14, PTPRG, PTPRJ, PTPRN2, PZP, QPCTL, RAB3D, RAPGEF1, RAPH1, RARA, RARG, RASGEF1B, RASL11B, RBM26, REPIN1, RERE, RGCC, RGL1, RGS1, RGS10, RGS16, RGS18, RGS6, RHOBTB1, RIPOR3, RNASE2, RNF135, RNF144B, RNF207, RNF213, ROBO1, RPRM, RRM2, RSAD2, RUBCNL, RUFY4, RUNX3, S100Z, SACK1G, SALL1, SAMD14, SAMD9, SAMD9L, SASH1, SCGB1A1, SCGB3A1, SCN3A, SCRN1, SDK2, SDS, SEC14L5, SEC23B, SEMA3C, SEMA6B, SEPTIN5, SERPINE1, SERPINE2, SERPING1, SFXN4, SGK1, SH3BGRL2, SH3RF3, SIGIRR, SIGLEC1, SIM1, SIT1, SKAP1, SLC16A10, SLC16A5, SLC1A4, SLC23A2, SLC27A6, SLC2A9, SLC30A1, SLC38A11, SLC38A2, SLC45A4, SLC7A6, SLC8A3, SMARCD3, SMCO2, SNAI1, SNAP91, SNN, SOX12, SOX4, SP1, SPARC, SPATS2L, SPEG, SPIDR, SPOCD1, SPRED2, SPTB, SPTLC3, SPX, SSH3, ST3GAL6, ST7, ST8SIA1, STAP1, STAT1, STK10, STX1A, STYK1, SUN1, SYN3, TACR1, TBC1D9, TBXA2R, TCF15, TCL1A, TFAP2B, TFAP2C, TFAP4, TGM2, THBD, THBS1, THOC6, THRA, TIMP3, TK2, TLE1, TM4SF1, TM6SF2, TMEM178B, TMEM216, TMEM229A, TMEM272, TMEM40, TMEM51, TMIGD2, TMT1A, TNFRSF10C, TNFRSF12A, TNFRSF13C, TNFRSF8, TNKS2, TOP2A, TOX2, TP53INP1, TPP1, TPST1, TPX2, TRAPPC1, TREML1, TRIB1, TRIM24, TRIM58, TRIM69, TRMT6, TSPAN13, TSPAN33, TSPAN9, TTC28, TTC9, TUBB1, TULP4, TYMP, UBE2L6, UBIAD1, UBR1, UCP1, UPP1, USP18, USP46, USP6NL, VCAM1, VEGFA, VEGFC, VIL1, VIT, VOPP1, VPS37B, VPS53, VSIG2, VSIR, VWF, WDR86, XAF1, XKR5, XYLT1, YPEL2, ZBTB16, ZBTB32, ZBTB34, ZBTB9, ZDHHC1, ZFP1, ZFP36, ZIK1, ZNF296, ZNF385D, ZNF395, ZNF467, ZNF486, ZNF697, ZNF768, ZNF787, ZNF844
